Paper: PMC5386543
Source: Rummagene, which extracts columns of genes from supplementary tables. Genes are given as human symbols even where the study used another organism, and not in the table's order.

Column: cddis2017147x5.xlsx-Sheet1-Supplementary_Table_1_Primer_sequences_used_for_RT-PCR
Caption: Click here for additional data file
Genes (9): GAPDH ATG12 BAK1 BAX MCL1 ATG9A ATG7 ATG5 BCL2
